Paper: PMC10578762
Source: Rummagene, which extracts columns of genes from supplementary tables. Genes are given as human symbols even where the study used another organism, and not in the table's order.

Column: medi-102-e35196-s001.docx-0-Genes
Genes (67): ALK, APP, ATRX, AXL, BACH2, BCL2, BCL2L11, BNIP3, BRAF, CASP8, CD40, CDKN2A, CFLAR, CYLD, DIABLO, DNMT1, EGFR, FADD, FAS, FASLG, FLT3, GATA3, HAT1, HDAC9, HSP90AA1, HSPA4, ID1, IDH1, IDH2, IPMK, ITPK1, KLF9, LEF1, MAP3K7, MAPK8, MLKL, MPG, MYC, MYCN, OTULIN, PANX1, PLK1, RIGI, RIPK1, RIPK3, RNF31, SIRT1, SIRT2, SIRT3, SLC39A7, SPATA2, SQSTM1, STAT3, STUB1, TARDBP, TERT, TLR3, TNF, TNFRSF1A, TNFRSF1B, TNFRSF21, TNFSF10, TRAF2, TRIM11, TSC1, USP22, ZBP1
